Source: Rummagene, which extracts columns of genes from supplementary tables. Genes are given as human symbols even where the study used another organism, and not in the table's order.

Genes (22): ATM, BRAF, CCND1, CDKN1B, CDKN2C, CYLD, FGFR3, IDH2, IGF1R, IRF4, KRAS, MAF, MAFB, MAX, NRAS, PPM1D, PTPN11, RB1, TENT5C, TGDS, TP53, TRAF3
Column: JHA2-2-809-s001.docx-0-
Caption: risk stratification and potential precision drug therapy was applied to the 14 cases (Table **S1**)  Supporting information  Click here for additional data file

Paper: PMC9175844
